Gene lists read by software from the paper's tables and supplementary files (Rummagene). Names were converted to human gene symbols, whatever the organism studied; row order is not kept.

Genes (8): ACAN COL10A1 COL1A1 COL2A1 FOXO1 FOXO3 GAPDH SOX9
Column: ao4c01675.nxml-Table_1-gene_name

Paper: PMC11097186
